Paper: PMC7113281
Source: Rummagene, which extracts columns of genes from supplementary tables. Genes are given as human symbols even where the study used another organism, and not in the table's order.

Column: 41598_2020_Article_62647.nxml--Gene
Caption: Molecular genetic aetiology of post-lingually deafened implantees was identified in **2**  Individualized genotype in postlingually deafened cochlear implanteesMTcACTG1ATP1A3CDH230.0860.736COCHGJB20.868ILDR1MYO7AMYO15A0.582NF2NLRP3SERPINB6SLC26A40.933TMC1TMPRSS30.767
Genes (15): ACTG1, ATP1A3, CDH23, COCH, GJB2, ILDR1, MCAT, MYO15A, MYO7A, NF2, NLRP3, SERPINB6, SLC26A4, TMC1, TMPRSS3
